Paper: PMC6667227
Gene lists read by software from the paper's tables and supplementary files (Rummagene). Names were converted to human gene symbols, whatever the organism studied; row order is not kept.

Column: nihms-1025758.nxml--Unnamed_0
Caption: O1O2C1C2C3C4C5C6C7C8C9C10C11C12C13C14C15C16C17
Genes (10): C12orf57, C2, C3, C4A, C5, C6, C7, C9, PLAC8, SUPT20H
